Paper: PMC7676699
Source: Rummagene, which extracts columns of genes from supplementary tables. Genes are given as human symbols even where the study used another organism, and not in the table's order.

Column: pcbi.1008405.s009.xlsx-Sheet1-Cluster
Caption: reported the five most critical non-coding regions and their associated genes for each cluster (**S4 Table**)  The representative non-coding loci (chromosome, start, end) and their linked genes of the 22 clusters.(XLSX)  Click here for additional data file
Genes (12): BBS9, C12orf57, C2, C3, C4A, C5, C6, C7, C9, PLAC8, SUPT20H, TBL1XR1

Column: pcbi.1008405.s009.xlsx-Sheet1-Linked_Gene
Genes (99): A1BG, ABCA13, ACP4, ADAMTS9, ADH7, AFMID, AIFM1, ALPK2, ALPP, ANXA8, BBOX1, BCAN, BEGAIN, BNC1, C1orf198, CHST7, CITED1, CLDN15, CLDN18, CPEB4, CPN2, CRB2, DAO, DBH, DCT, DNAJC28, DPPA3, DYNC2LI1, EMX2, ENTPD5, FBXW4, FOXA2, FXYD6, GALR1, GFY, GLYATL2, GPX2, GPX3, GYPC, IGSF23, IL23R, INAVA, IRX5, ITM2B, KCNE4, KLHDC8B, KRT33A, LRP5, MSX1, MUC21, NAPSA, NDUFAF6, NEK3, OR51E1, ORM1, PIK3AP1, PLGLB1, PRAC2, PRLR, PROC, PTPN22, QDPR, REEP2, RHEX, RSPO1, SATB2, SCTR, SEL1L3, SERPINB5, SFTPB, SFXN5, SH3TC2, SIDT2, SIGLEC11, SLC28A1, SLC6A2, SOWAHD, SOX15, SPINK8, SPRR1B, STAR, STC2, SYDE2, TACC2, TET1, TG, TMEM213, TMPRSS11D, TNN, TP73, TRPM1, TRPM8, TTC38, TXNDC2, VSTM4, XPNPEP1, ZNF398, ZNF440, ZNF678
